Paper: PMC6710800
Gene lists read by software from the paper's tables and supplementary files (Rummagene). Names were converted to human gene symbols, whatever the organism studied; row order is not kept.

Column: 6064358.f1.docx-4-S1
Caption: See Appendix 1 in the Supplementary Material for literature search strategies  Click here for additional data file
Genes (15): RPS16, RPS17, RPS28, RPS24, RPS19, RPS5, RPS23, RPS26, RPS18, RPS13, RPS27, RPS21, RPS20, RPS15, RPS25

Column: 6064358.f1.docx-9-S1
Caption: See Appendix 1 in the Supplementary Material for literature search strategies  Click here for additional data file
Genes (17): RPS25, RPS26, RPS16, RPS29, RPS27, RPS13, RPS23, RPS17, FAU, RPS18, RPS19, RPS15, RPS5, RPS20, RPS21, RPS28, RPS24
